Paper: PMC11471572
Gene lists read by software from the paper's tables and supplementary files (Rummagene). Names were converted to human gene symbols, whatever the organism studied; row order is not kept.

Column: fimmu-15-1458884.nxml-Table_1-m6A_component
Genes (13): ALKBH5 FTO HNRNPA2B1 HNRNPC IGF2BP2 IGF2BP3 METTL16 METTL3 METTL5 RBM15 VIRMA WTAP YTHDF2

Column: fimmu-15-1458884.nxml-Table_1-Related_gene
Genes (22): APOE ARHGAP35 BMI1 CD70 CDK6 DPP4 E2F7 FGFR3 FOXQ1 KPNA2 MYC NRCAM NRIP1 OTUB1 SCD SLC7A11 STEAP2 TEAD4 TIAM1 TMA7 TMBIM6 TRIM59
